Paper: PMC11356675
Source: Rummagene, which extracts columns of genes from supplementary tables. Genes are given as human symbols even where the study used another organism, and not in the table's order.

Column: coaci-24-368.nxml-Table_1-Inflammasome
Genes (6): AIM2 NLRC4 NLRP1 NLRP12 NLRP3 NLRP6
